Source: Rummagene, which extracts columns of genes from supplementary tables. Genes are given as human symbols even where the study used another organism, and not in the table's order.

Genes (13): CD14, GAPDH, IL1B, IRAK1, MYD88, NOD1, NOD2, OCA2, RIPK2, TICAM1, TJP1, TLR4, TRAF6
Column: BMRI2018-1829632.nxml--Primer
Caption: As shown in **Table 9**  Effects of dietary benzoic acid, bacillus coagulans and oregano oil combined supplementation on mRNA expression of TLR4 and NODs and their downstream signaling molecules in jejunal mucosa of weaned piglets challenged with Escherichia coliTLR4CD14MYD88TRIFIRAK1TRAF6P38MAPKNF-κBp65IL-1βTNF-αNOD1NOD2RIPK2

Genes (11): CD14, IL1B, IRAK1, MYD88, NOD1, NOD2, OCA2, RIPK2, TICAM1, TLR4, TRAF6
Column: BMRI2018-1829632.nxml--Items

Paper: PMC6129782
